Paper: PMC7549962
Gene lists read by software from the paper's tables and supplementary files (Rummagene). Names were converted to human gene symbols, whatever the organism studied; row order is not kept.

Column: KVIR_11_1770482.nxml--Unnamed_2
Caption: qRT-PCR was used to analyze the expression of 11 selected DEP genes. The primers (**Table 3**)  Quantitative real-time PCR primers used in this studyENY2BRD2POP1SWD2RPL18RPL34PSMD3UBR5RAB12STX5TIFAGAPDH
Genes (6): COL5A1, PGK2, PSMD3, RPL29, RPL8, TIFA

Column: KVIR_11_1770482.nxml--Gene_name
Genes (12): BRD2, ENY2, GAPDH, POP1, PSMD3, RAB12, RPL18, RPL34, STX5, TIFA, UBR5, WDR82
